Paper: PMC10009110 (part 3 of 4)
Gene lists read by software from the paper's tables and supplementary files (Rummagene). Names were converted to human gene symbols, whatever the organism studied; row order is not kept.

Column: Table_1.XLSX-Genes_no_dups_alphabetical-Unnamed_42; Table_1.XLSX-Genes_with_dups_alphabetical-Unnamed_42
Caption: and among those, 5% have ASD, 5% have intellectual disability, and 2.5% have epilepsy (**Supplementary Data**)  Click here for additional data file
Genes (349): CIMAP1B, CIMAP1C, CIMAP1D, OAF, OAZ2, OBI1, OBP2A, OBP2B, OBSCN, OC90, OCA2, OCEL1, OCIAD1, OCIAD2, OCLN, OCM, OCM2, OCRL, ODAD1, ODAM, ODAPH, ODC1, ODF1, ODF2, ODF2L, ODR4, OFD1, OGDH, OGDHL, OGFOD3, OGFR, OGFRL1, OGN, OGT, OIP5, OLFM1, OLFM2, OLFM4, OLFML2A, OLFML2B, OLIG1, OLIG2, OLR1, OMD, OMG, ONECUT1, ONECUT2, ONECUT3, OOEP, OPA1, OPA3, OPCML, OPHN1, OPLAH, OPN1LW, OPN1MW, OPN1MW2, OPN1MW3, OPN1SW, OPN3, OPN4, OPRL1, OPRM1, OPRPN, OPTN, OR10A2, OR10A3, OR10A4, OR10A5, OR10AC1, OR10G2, OR10G3, OR10G4, OR10G7, OR10G8, OR10G9, OR10H1, OR10H2, OR10H3, OR10H4, OR10H5, OR10J1, OR10J5, OR10K1, OR10K2, OR10R2, OR10S1, OR10T2, OR10X1, OR10Z1, OR11G2, OR11H12, OR11H2, OR11H4, OR11H6, OR11L1, OR13C2, OR13C3, OR13C4, OR13C5, OR13C8, OR13C9, OR13D1, OR13F1, OR13G1, OR13H1, OR13J1, OR14A16, OR14C36, OR14I1, OR14J1, OR1A1, OR1A2, OR1B1, OR1C1, OR1D2, OR1D5, OR1E1, OR1E2, OR1F1, OR1G1, OR1J1, OR1J2, OR1J4, OR1K1, OR1L1, OR1L3, OR1L4, OR1L6, OR1L8, OR1M1, OR1N1, OR1N2, OR1Q1, OR2A1, OR2A12, OR2A14, OR2A2, OR2A25, OR2A4, OR2A42, OR2A5, OR2A7, OR2AE1, OR2AG1, OR2AG2, OR2AK2, OR2B11, OR2B3, OR2C1, OR2C3, OR2D2, OR2D3, OR2F1, OR2F2, OR2G2, OR2G3, OR2G6, OR2J1, OR2J2, OR2J3, OR2K2, OR2L13, OR2L2, OR2L3, OR2L5, OR2L8, OR2M2, OR2M3, OR2M4, OR2M5, OR2M7, OR2S2, OR2T1, OR2T10, OR2T11, OR2T12, OR2T2, OR2T27, OR2T29, OR2T3, OR2T33, OR2T34, OR2T35, OR2T4, OR2T5, OR2T6, OR2T8, OR2V1, OR2V2, OR2W1, OR2W3, OR2Y1, OR2Z1, OR3A1, OR3A2, OR3A3, OR4A15, OR4A16, OR4A47, OR4B1, OR4C11, OR4C12, OR4C13, OR4C15, OR4C16, OR4C3, OR4C5, OR4C6, OR4D5, OR4E1, OR4E2, OR4F15, OR4F6, OR4K1, OR4K15, OR4K17, OR4K2, OR4K3, OR4K5, OR4L1, OR4M1, OR4M2, OR4M2B, OR4N2, OR4N4, OR4N4C, OR4N5, OR4P4, OR4Q3, OR4S1, OR4S2, OR4X1, OR4X2, OR52B2, OR52E4, OR52E5, OR52E6, OR52E8, OR52L1, OR52N1, OR52N2, OR52N4, OR52N5, OR52P1, OR52W1, OR56A1, OR56A3, OR56A4, OR56A5, OR56B1, OR56B2, OR56B4, OR5AU1, OR5C1, OR5D13, OR5D14, OR5D16, OR5D18, OR5D3, OR5L1, OR5L2, OR5V1, OR6A2, OR6B1, OR6F1, OR6J1, OR6K2, OR6K3, OR6K6, OR6M1, OR6N1, OR6N2, OR6P1, OR6S1, OR6T1, OR6V1, OR6X1, OR6Y1, OR7D2, OR7D4, OR7E24, OR7G1, OR7G2, OR7G3, OR8A1, OR8B12, OR8B2, OR8B3, OR8B4, OR8B8, OR8D1, OR8D2, OR8D4, OR8G1, OR8G5, OR9A2, OR9A4, ORAI1, ORAI2, ORC3, ORC4, ORC5, ORM1, ORM2, ORMDL1, OSBP2, OSBPL1A, OSBPL2, OSBPL3, OSBPL6, OSBPL9, OSGEPL1, OSGIN1, OSM, OSMR, OSR1, OST4, OSTF1, OTC, OTOA, OTOF, OTOG, OTOGL, OTOP1, OTOP2, OTOP3, OTOR, OTUD4, OTUD5, OTUD6A, OTUD7A, OTULIN, OTULINL, OTX1, OVCA2, OVGP1, OVOL1, OVOL2, OVOL3, OXA1L, OXCT1, OXCT2, OXGR1, OXLD1, OXR1, OXSM, OXT, OXTR

Column: Table_1.XLSX-Genes_no_dups_alphabetical-Unnamed_45; Table_1.XLSX-Genes_with_dups_alphabetical-Unnamed_45
Caption: and among those, 5% have ASD, 5% have intellectual disability, and 2.5% have epilepsy (**Supplementary Data**)  Click here for additional data file
Genes (1144): CIMAP3, NHERF4, OCA2, P2RX1, P2RX2, P2RX3, P2RX5, P2RX6, P2RY1, P2RY10, P2RY11, P2RY4, P2RY8, P3H1, P3H2, P3H3, P4HA2, P4HB, PABIR1, PABIR2, PABIR3, PABPC1L, PABPC1L2A, PABPC1L2B, PABPC3, PABPC4, PABPC4L, PABPC5, PABPN1L, PACC1, PACRG, PACS2, PACSIN1, PACSIN2, PADI1, PADI2, PADI3, PADI4, PADI6, PAEP, PAF1, PAFAH1B1, PAFAH1B2, PAFAH1B3, PAGE1, PAGE2, PAGE2B, PAGE3, PAGE4, PAGE5, PAGR1, PAIP1, PAIP2B, PAK1IP1, PAK2, PAK3, PAK4, PAK5, PAK6, PALB2, PALLD, PALM, PALM2AKAP2, PALMD, PALS1, PALS2, PAMR1, PANK2, PANK3, PANX2, PANX3, PAOX, PAPOLA, PAPOLB, PAPOLG, PAPPA, PAPPA2, PAQR4, PAQR5, PAQR6, PAQR8, PARD3, PARD3B, PARD6B, PARG, PARK7, PARL, PARM1, PARP10, PARP11, PARP12, PARP16, PARP2, PARP4, PARP6, PARPBP, PARVB, PARVG, PASD1, PATE1, PATE2, PATE3, PATE4, PATL2, PATZ1, PAWR, PAX1, PAX2, PAX4, PAX5, PAX6, PAX8, PAX9, PAXBP1, PAXIP1, PAXX, PBDC1, PBX1, PBX2, PBX3, PBX4, PC, PCARE, PCBP1, PCBP3, PCCA, PCCB, PCDH1, PCDH10, PCDH11X, PCDH11Y, PCDH12, PCDH15, PCDH17, PCDH18, PCDH19, PCDH20, PCDH8, PCDH9, PCDHA1, PCDHA2, PCDHA3, PCDHA4, PCDHA5, PCDHB1, PCDHB10, PCDHB11, PCDHB12, PCDHB13, PCDHB14, PCDHB15, PCDHB16, PCDHB2, PCDHB3, PCDHB4, PCDHB5, PCDHB6, PCDHB7, PCDHB8, PCDHB9, PCDHGA1, PCDHGA10, PCDHGA11, PCDHGA12, PCDHGA2, PCDHGA3, PCDHGA4, PCDHGA5, PCDHGA6, PCDHGA7, PCDHGA8, PCDHGA9, PCDHGB1, PCDHGB2, PCDHGB3, PCDHGB4, PCDHGB5, PCDHGB6, PCDHGB7, PCDHGC3, PCDHGC4, PCDHGC5, PCED1A, PCGF1, PCGF2, PCGF3, PCGF6, PCID2, PCK1, PCK2, PCLAF, PCLO, PCM1, PCMTD2, PCNA, PCNP, PCNT, PCNX1, PCNX2, PCOLCE, PCP4, PCP4L1, PCSK1, PCSK1N, PCSK2, PCSK4, PCSK5, PCSK6, PCSK7, PCSK9, PCYOX1, PCYOX1L, PCYT1A, PCYT1B, PCYT2, PDAP1, PDC, PDCD1, PDCD10, PDCD11, PDCD1LG2, PDCD2, PDCD2L, PDCD4, PDCD5, PDCD6, PDCD7, PDCL, PDCL2, PDCL3, PDE10A, PDE11A, PDE1A, PDE1C, PDE2A, PDE4B, PDE4D, PDE4DIP, PDE5A, PDE6B, PDE6C, PDE6G, PDE6H, PDE7A, PDE8A, PDE8B, PDE9A, PDGFA, PDGFB, PDGFC, PDGFD, PDGFRL, PDHA1, PDHX, PDIA2, PDIA3, PDIA4, PDIA5, PDIA6, PDK3, PDK4, PDLIM1, PDLIM2, PDLIM3, PDLIM4, PDLIM5, PDLIM7, PDP2, PDPK1, PDPN, PDRG1, PDS5B, PDSS1, PDSS2, PDXDC1, PDXK, PDYN, PDZD11, PDZD2, PDZD4, PDZD8, PDZD9, PDZK1, PDZRN3, PDZRN4, PEA15, PEAK1, PEBP4, PECAM1, PEDS1, PEDS1-UBE2V1, PEG10, PEG3, PELI1, PELI3, PELO, PELP1, PEMT, PEPD, PER3, PES1, PET117, PEX1, PEX11A, PEX11B, PEX13, PEX14, PEX19, PEX26, PEX5, PEX6, PF4, PF4V1, PFDN1, PFDN2, PFDN4, PFDN6, PFKFB1, PFKFB2, PFKL, PFKP, PFN1, PFN3, PFN4, PGA3, PGA4, PGA5, PGAM2, PGAM4, PGAM5, PGAP1, PGAP2, PGAP3, PGAP4, PGAP6, PGBD2, PGBD3, PGBD4, PGBD5, PGD, PGGHG, PGGT1B, PGK1, PGK2, PGLYRP1, PGLYRP2, PGM3, PGM5, PGP, PGPEP1L, PGRMC1, PGRMC2, PGS1, PHACTR1, PHACTR3, PHAF1, PHB2, PHC1, PHC3, PHETA1, PHETA2, PHEX, PHF1, PHF10, PHF11, PHF13, PHF14, PHF19, PHF2, PHF20, PHF20L1, PHF21B, PHF24, PHF3, PHF5A, PHF6, PHF8, PHGR1, PHIP, PHKA1, PHKA2, PHKB, PHKG1, PHLDB1, PHLDB3, PHPT1, PHTF2, PHYH, PHYHD1, PHYHIP, PHYHIPL, PHYKPL, PI16, PI4KA, PIANP, PIAS1, PIAS2, PIAS3, PIBF1, PICALM, PICK1, PIDD1, PIERCE1, PIERCE2, PIEZO1, PIEZO2, PIF1, PIGA, PIGB, PIGC, PIGF, PIGG, PIGH, PIGK, PIGL, PIGM, PIGN, PIGO, PIGP, PIGQ, PIGR, PIGU, PIGV, PIGW, PIGX, PIGY, PIGZ, PIK3C2A, PIK3C2B, PIK3C2G, PIK3C3, PIK3CA, PIK3CB, PIK3CD, PIK3CG, PIK3IP1, PIK3R3, PIKFYVE, PILRA, PILRB, PIM2, PIM3, PIN1, PIN4, PINLYP, PINX1, PIP, PIP5K1B, PIP5K1C, PIP5KL1, PIR, PIRT, PISD, PITPNA, PITPNB, PITPNC1, PITPNM1, PITRM1, PIWIL1, PIWIL2, PIWIL3, PJA1, PJA2, PJVK, PKD1, PKD1L1, PKD1L2, PKD2, PKDREJ, PKHD1, PKHD1L1, PKIA, PKM, PKMYT1, PKN3, PKNOX1, PKNOX2, PKP2, PKP3, PLA1A, PLA2G3, PLA2G4B, PLA2G4C, PLA2G4D, PLA2G4E, PLA2G4F, PLA2G6, PLA2R1, PLAA, PLAAT1, PLAAT2, PLAAT3, PLAAT4, PLAAT5, PLAC1, PLAC8, PLAC8L1, PLAC9, PLAGL2, PLAT, PLAUR, PLBD1, PLBD2, PLCB1, PLCB2, PLCB4, PLCE1, PLCG2, PLCH1, PLCL1, PLCXD1, PLCXD3, PLD1, PLD2, PLD3, PLD4, PLD5, PLD6, PLEC, PLEK, PLEK2, PLEKHA2, PLEKHA3, PLEKHA6, PLEKHA7, PLEKHA8, PLEKHB2, PLEKHD1, PLEKHF1, PLEKHG1, PLEKHG2, PLEKHG4, PLEKHG4B, PLEKHG5, PLEKHG6, PLEKHH1, PLEKHH2, PLEKHM2, PLEKHM3, PLEKHO2, PLG, PLGLB2, PLGRKT, PLIN1, PLIN2, PLK1, PLK4, PLN, PLOD1, PLOD3, PLP1, PLP2, PLPBP, PLPP1, PLPP2, PLPP5, PLPP6, PLPP7, PLPPR3, PLPPR4, PLPPR5, PLRG1, PLS3, PLVAP, PLXDC1, PLXDC2, PLXNA1, PLXNA2, PLXNA3, PLXNA4, PLXNB2, PLXNB3, PLXNC1, PM20D1, PM20D2, PMCH, PMEPA1, PMF1, PMF1-BGLAP, PML, PMM2, PMP2, PMP22, PMPCA, PMPCB, PMS1, PMS2, PNCK, PNISR, PNKP, PNLDC1, PNMA3, PNMA5, PNMA6A, PNMA6E, PNMA6F, PNMA8A, PNMA8B, PNMT, PNO1, PNPLA1, PNPLA2, PNPLA3, PNPLA4, PNPLA5, PNPLA7, PNPLA8, PNPT1, PNRC1, POC1B, POC5, PODN, PODNL1, PODXL, POF1B, POFUT1, POFUT2, POGK, POGLUT1, POGLUT2, POGZ, POLA1, POLB, POLD2, POLD4, POLDIP3, POLE, POLE3, POLE4, POLG, POLG2, POLM, POLN, POLQ, POLR1A, POLR1B, POLR1C, POLR1E, POLR1F, POLR1G, POLR2D, POLR2E, POLR2F, POLR2G, POLR2H, POLR2I, POLR2J, POLR2J2, POLR2J3, POLR2L, POLR2M, POLR3A, POLR3B, POLR3C, POLR3D, POLR3E, POLR3F, POLR3GL, POLR3H, POLR3K, POLRMT, POM121, POM121C, POM121L12, POM121L2, POMC, POMGNT1, POMK, POMP, POMT1, POMZP3, PON1, PON2, PON3, POP4, POP7, POPDC2, POPDC3, POR, PORCN, POSTN, POT1, POTEA, POTEB, POTEB2, POTEB3, POTEC, POTED, POTEE, POTEF, POTEG, POTEH, POTEI, POTEJ, POTEM, POU1F1, POU2F1, POU2F2, POU2F3, POU3F1, POU3F3, POU3F4, POU4F1, POU4F2, POU4F3, POU5F1B, POU6F2, PP2D1, PPA2, PPAN, PPAN-P2RY11, PPARA, PPBP, PPCDC, PPCS, PPDPF, PPEF1, PPEF2, PPFIA1, PPFIA2, PPFIBP1, PPHLN1, PPIA, PPIAL4A, PPIAL4C, PPIAL4D, PPIAL4E, PPIAL4F, PPIAL4G, PPIAL4H, PPIB, PPID, PPIE, PPIH, PPIL1, PPIL2, PPIL6, PPIP5K1, PPIP5K2, PPM1B, PPM1E, PPM1F, PPM1G, PPM1J, PPM1K, PPM1N, PPOX, PPP1CA, PPP1CB, PPP1CC, PPP1R12A, PPP1R13B, PPP1R13L, PPP1R14A, PPP1R14D, PPP1R15B, PPP1R16A, PPP1R17, PPP1R1B, PPP1R1C, PPP1R2, PPP1R21, PPP1R26, PPP1R27, PPP1R2C, PPP1R35, PPP1R37, PPP1R3A, PPP1R3B, PPP1R3D, PPP1R3F, PPP1R3G, PPP1R9A, PPP2CB, PPP2R1A, PPP2R2B, PPP2R2C, PPP2R2D, PPP2R3B, PPP2R3C, PPP2R5A, PPP2R5C, PPP2R5D, PPP3CA, PPP3CB, PPP3CC, PPP3R1, PPP3R2, PPP4C, PPP4R1, PPP4R3C, PPP5C, PPP6C, PPP6R2, PPP6R3, PPT2, PPTC7, PQBP1, PRADC1, PRAF2, PRAG1, PRAM1, PRAME, PRAMEF1, PRAMEF10, PRAMEF11, PRAMEF12, PRAMEF13, PRAMEF14, PRAMEF15, PRAMEF17, PRAMEF18, PRAMEF19, PRAMEF2, PRAMEF20, PRAMEF25, PRAMEF26, PRAMEF27, PRAMEF33, PRAMEF4, PRAMEF5, PRAMEF6, PRAMEF7, PRAMEF8, PRAMEF9, PRAP1, PRB1, PRB2, PRB3, PRB4, PRC1, PRCD, PRDM1, PRDM10, PRDM12, PRDM13, PRDM15, PRDM16, PRDM2, PRDM4, PRDM5, PRDM6, PRDM7, PRDM8, PRDX1, PRDX2, PRDX3, PRDX4, PRDX6, PREB, PRELID1, PRELID2, PRELID3A, PRELID3B, PREPL, PREX1, PRH1, PRH1-TAS2R14, PRH2, PRICKLE1, PRICKLE2, PRICKLE3, PRIMPOL, PRKAA1, PRKAB2, PRKACB, PRKACG, PRKAG2, PRKAR1A, PRKAR1B, PRKAR2B, PRKCA, PRKCB, PRKCE, PRKCI, PRKCZ, PRKD1, PRKD2, PRKDC, PRKG1, PRKG2, PRKN, PRKRA, PRKRIP1, PRKX, PRL, PRLH, PRLR, PRM1, PRM2, PRM3, PRMT1, PRMT2, PRMT3, PRMT5, PRMT6, PRMT8, PRMT9, PRND, PRNP, PROC, PROCR, PRODH, PRODH2, PROK1, PROKR1, PROKR2, PROM1, PROM2, PROP1, PRORP, PROS1, PROSER1, PROSER2, PROSER3, PROZ, PRP4K, PRPF18, PRPF19, PRPF3, PRPF38B, PRPF39, PRPF4, PRPF6, PRPF8, PRPS1, PRPS1L1, PRPS2, PRPSAP1, PRPSAP2, PRR11, PRR12, PRR14L, PRR15, PRR16, PRR18, PRR19, PRR20A, PRR20B, PRR20C, PRR20D, PRR20E, PRR23A, PRR23B, PRR23C, PRR23D1, PRR23D2, PRR27, PRR30, PRR32, PRR35, PRR4, PRR5, PRR5-ARHGAP8, PRR5L, PRR7, PRRC2B, PRRC2C, PRRG1, PRRG3, PRRT1, PRRT2, PRRT4, PRRX2, PRSS1, PRSS16, PRSS2, PRSS21, PRSS22, PRSS23, PRSS27, PRSS3, PRSS33, PRSS35, PRSS37, PRSS41, PRSS48, PRSS51, PRSS55, PRSS56, PRSS57, PRSS58, PRTFDC1, PRTG, PRTN3, PRUNE2, PRX, PRXL2A, PRXL2B, PRXL2C, PRY, PRY2, PSAPL1, PSAT1, PSCA, PSD, PSD3, PSD4, PSEN2, PSENEN, PSG1, PSG11, PSG2, PSG3, PSG4, PSG5, PSG6, PSG7, PSG8, PSG9, PSIP1, PSKH2, PSMA2, PSMA4, PSMA5, PSMA6, PSMA7, PSMB1, PSMB2, PSMB6, PSMB7, PSMC2, PSMC4, PSMD10, PSMD12, PSMD13, PSMD14, PSMD2, PSMD5, PSMD6, PSMD8, PSME1, PSME2, PSME4, PSMF1, PSMG1, PSMG2, PSMG3, PSMG4, PSPC1, PSPH, PSRC1, PSTPIP1, PTAR1, PTBP1, PTBP2, PTBP3, PTCD1, PTCD3, PTCH1, PTCHD1, PTDSS1, PTDSS2, PTEN, PTER, PTGDR2, PTGDS, PTGER3, PTGER4, PTGES, PTGES2, PTGFR, PTGIR, PTGIS, PTGR1, PTGS1, PTH2R, PTK2, PTK6, PTMS, PTN, PTP4A3, PTPA, PTPDC1, PTPN1, PTPN11, PTPN12, PTPN13, PTPN18, PTPN2, PTPN20, PTPN21, PTPN3, PTPN4, PTPN5, PTPN6, PTPN9, PTPRA, PTPRC, PTPRCAP, PTPRD, PTPRE, PTPRF, PTPRG, PTPRJ, PTPRK, PTPRM, PTPRN2, PTPRO, PTPRQ, PTPRT, PTPRU, PTPRZ1, PTRH1, PTRHD1, PTTG1, PTTG1IP, PTTG1IP2, PTX4, PUDP, PUF60, PUM2, PUM3, PURA, PURB, PURG, PUS1, PUS10, PUS3, PUS7, PVALEF, PVR, PVRIG, PWP1, PWP2, PWWP2A, PWWP3A, PWWP3B, PWWP4, PXDC1, PXDN, PXDNL, PXMP2, PXMP4, PYCR1, PYCR3, PYGB, PYGM, PYGO1, PYHIN1, PYROXD2, PYURF, PZP, SAXO4

Column: Table_1.XLSX-Genes_no_dups_alphabetical-Unnamed_48; Table_1.XLSX-Genes_with_dups_alphabetical-Unnamed_48
Caption: and among those, 5% have ASD, 5% have intellectual disability, and 2.5% have epilepsy (**Supplementary Data**)  Click here for additional data file
Genes (8): QKI, QPCTL, QPRT, QRFP, QRICH2, QSOX1, QSOX2, QTRT2

Column: Table_1.XLSX-Genes_no_dups_alphabetical-Unnamed_51; Table_1.XLSX-Genes_with_dups_alphabetical-Unnamed_51
Caption: and among those, 5% have ASD, 5% have intellectual disability, and 2.5% have epilepsy (**Supplementary Data**)  Click here for additional data file
Genes (636): DDI2, R3HCC1, R3HDM1, R3HDM4, RAB10, RAB11A, RAB11B, RAB11FIP1, RAB11FIP3, RAB11FIP4, RAB11FIP5, RAB12, RAB13, RAB14, RAB17, RAB19, RAB1A, RAB20, RAB21, RAB22A, RAB24, RAB25, RAB26, RAB27A, RAB28, RAB29, RAB2A, RAB2B, RAB31, RAB32, RAB33A, RAB33B, RAB36, RAB37, RAB39A, RAB39B, RAB3B, RAB3GAP1, RAB3GAP2, RAB40A, RAB40AL, RAB40B, RAB40C, RAB41, RAB43, RAB4B, RAB5A, RAB6B, RAB6C, RAB7A, RAB7B, RAB8A, RAB8B, RAB9A, RAB9B, RABAC1, RABEP1, RABEP2, RABEPK, RABGAP1, RABGAP1L, RABGEF1, RABGGTA, RABGGTB, RABL2A, RABL2B, RABL3, RABL6, RAC1, RAC3, RACK1, RAD1, RAD17, RAD21, RAD21L1, RAD23A, RAD23B, RAD51, RAD51AP1, RAD51AP2, RAD51B, RAD52, RAD9A, RAD9B, RADIL, RADX, RAE1, RAF1, RAG1, RAG2, RAI1, RAI14, RAI2, RALA, RALB, RALBP1, RALGAPA1, RALGAPA2, RALGDS, RALGPS1, RALGPS2, RALY, RALYL, RAMAC, RAMACL, RAMP3, RAN, RANBP1, RANBP17, RANBP2, RANBP3L, RANBP6, RANBP9, RANGAP1, RAP1A, RAP1GAP, RAP1GAP2, RAP1GDS1, RAP2A, RAP2B, RAP2C, RAPGEF1, RAPGEF2, RAPGEF5, RAPGEF6, RARB, RARRES2, RARS1, RARS2, RASA1, RASA3, RASA4, RASA4B, RASAL2, RASAL3, RASD1, RASD2, RASEF, RASGEF1A, RASGEF1B, RASGEF1C, RASGRF1, RASGRF2, RASGRP1, RASGRP2, RASGRP3, RASGRP4, RASL10A, RASL11B, RASL12, RASSF2, RASSF3, RASSF5, RASSF6, RAVER2, RAX, RB1, RB1CC1, RBAK, RBAK-RBAKDN, RBBP5, RBBP6, RBBP7, RBBP8NL, RBBP9, RBCK1, RBFOX1, RBFOX2, RBFOX3, RBIS, RBM10, RBM11, RBM12, RBM14, RBM14-RBM4, RBM15, RBM18, RBM20, RBM23, RBM24, RBM26, RBM27, RBM28, RBM3, RBM33, RBM34, RBM38, RBM39, RBM41, RBM42, RBM43, RBM45, RBM46, RBM48, RBM8A, RBMS1, RBMX, RBMX2, RBMXL3, RBMY1A1, RBMY1B, RBMY1D, RBMY1E, RBMY1F, RBMY1J, RBP1, RBP2, RBP3, RBP4, RBP5, RBP7, RBPJL, RBPMS, RBPMS2, RC3H1, RC3H2, RCAN1, RCBTB1, RCBTB2, RCC1L, RCC2, RCCD1, RCHY1, RCL1, RCN1, RCN2, RCOR1, RCOR3, RCSD1, RD3, RD3L, RDH11, RDH12, RDH14, RDH16, RDH8, REC114, REC8, RECK, RECQL4, RECQL5, REEP1, REEP4, REEP5, REEP6, REG1A, REG1B, REG3A, REG3G, REL, RELB, RELL2, RELN, REM1, REM2, REN, RENBP, REPIN1, REPS1, REPS2, RERE, RERG, RET, RETREG1, RETSAT, REV1, REV3L, REXO1, REXO4, RFC2, RFC3, RFC4, RFK, RFLNB, RFNG, RFPL1, RFPL2, RFPL3, RFPL4A, RFPL4AL1, RFPL4B, RFTN2, RFWD3, RFX1, RFX3, RFX4, RFX7, RFX8, RFXANK, RFXAP, RGCC, RGL2, RGL4, RGMA, RGN, RGP1, RGPD2, RGPD3, RGPD4, RGPD5, RGPD6, RGPD8, RGR, RGS1, RGS11, RGS12, RGS13, RGS14, RGS18, RGS19, RGS2, RGS21, RGS3, RGS4, RGS5, RGS7, RGS9, RGS9BP, RHAG, RHBDD1, RHBDD2, RHBDD3, RHBDF1, RHBDF2, RHBDL1, RHBDL3, RHBG, RHCG, RHD, RHEB, RHEX, RHNO1, RHOB, RHOBTB1, RHOBTB2, RHOC, RHOD, RHOF, RHOG, RHOH, RHOJ, RHOT1, RHOT2, RHOU, RHOV, RHOXF1, RHOXF2, RHOXF2B, RHPN1, RHPN2, RIBC1, RIBC2, RIC1, RIC3, RIC8A, RIC8B, RICTOR, RIF1, RIGI, RILP, RILPL1, RILPL2, RIMBP2, RIMBP3, RIMBP3B, RIMBP3C, RIMKLA, RIMKLB, RIMOC1, RIMS1, RIMS2, RIN2, RING1, RINL, RINT1, RIOK1, RIOK2, RIPK1, RIPK3, RIPK4, RIPOR3, RIPPLY1, RIPPLY2, RIPPLY3, RIT1, RLBP1, RLIM, RLN1, RLN2, RMDN2, RMDN3, RMI1, RMND5B, RNASE1, RNASE10, RNASE11, RNASE12, RNASE13, RNASE2, RNASE3, RNASE4, RNASE6, RNASE7, RNASE8, RNASE9, RNASEH1, RNASEH2A, RNASEH2B, RNASET2, RND1, RNF111, RNF112, RNF113A, RNF113B, RNF114, RNF115, RNF122, RNF125, RNF126, RNF128, RNF130, RNF133, RNF135, RNF139, RNF14, RNF144A, RNF144B, RNF145, RNF148, RNF149, RNF150, RNF151, RNF157, RNF166, RNF167, RNF168, RNF17, RNF170, RNF182, RNF183, RNF185, RNF187, RNF20, RNF208, RNF212, RNF213, RNF214, RNF215, RNF216, RNF224, RNF24, RNF26, RNF31, RNF32, RNF38, RNF4, RNF44, RNF5, RNF6, RNGTT, RNMT, RNPC3, RNPS1, RO60, ROBO1, ROBO2, ROBO3, ROBO4, ROCK2, ROM1, ROMO1, ROPN1L, ROR1, ROR2, RORA, RORB, ROS1, RP1L1, RP2, RP9, RPA1, RPA3, RPA4, RPAIN, RPAP1, RPE65, RPF2, RPGR, RPGRIP1, RPH3AL, RPL10, RPL12, RPL13, RPL15, RPL18, RPL18A, RPL19, RPL24, RPL3, RPL31, RPL32, RPL34, RPL35, RPL35A, RPL36A, RPL36A-HNRNPH2, RPL37, RPL38, RPL39, RPL3L, RPL4, RPL7A, RPL8, RPL9, RPLP1, RPLP2, RPN1, RPP25, RPP25L, RPP40, RPRD2, RPRM, RPS12, RPS13, RPS15, RPS16, RPS17, RPS18, RPS19, RPS2, RPS21, RPS23, RPS24, RPS25, RPS27, RPS27A, RPS27L, RPS28, RPS3A, RPS4X, RPS4Y1, RPS4Y2, RPS5, RPS6, RPS6KA1, RPS6KA2, RPS6KA3, RPS6KA5, RPS6KA6, RPS6KB2, RPS6KC1, RPS7, RPSA2, RPTN, RPTOR, RPUSD1, RPUSD2, RPUSD4, RRAD, RRAGA, RRAGB, RRAGD, RRAS, RREB1, RRM2, RRM2B, RRN3, RRP1, RRP1B, RRP7A, RRP8, RRS1, RS1, RSAD2, RSBN1L, RSF1, RSL1D1, RSL24D1, RSPH1, RSPH10B, RSPH10B2, RSPH14, RSPH3, RSPH6A, RSPO1, RSPO2, RSPO4, RSRC1, RSRC2, RSRP1, RSU1, RTBDN, RTCB, RTEL1, RTF1, RTF2, RTKN, RTL1, RTL10, RTL3, RTL4, RTL5, RTL6, RTL8A, RTL8B, RTL8C, RTL9, RTN2, RTN4IP1, RTN4R, RTN4RL1, RTP5, RTTN, RUBCN, RUBCNL, RUFY1, RUFY3, RUNDC3B, RUNX1, RUNX2, RUSC2, RUVBL1, RWDD2A, RWDD2B, RWDD4, RXFP1, RXFP2, RXFP3, RXFP4, RXRA, RXRB, RXRG, RXYLT1, RYR1, RYR2, RYR3

Column: Table_1.XLSX-Genes_no_dups_alphabetical-Unnamed_54; Table_1.XLSX-Genes_with_dups_alphabetical-Unnamed_54
Caption: and among those, 5% have ASD, 5% have intellectual disability, and 2.5% have epilepsy (**Supplementary Data**)  Click here for additional data file
Genes (1268): AFG2A, AFG2B, ERLN, NHERF1, NHERF2, S100A1, S100A10, S100A11, S100A12, S100A13, S100A14, S100A16, S100A2, S100A3, S100A4, S100A5, S100A6, S100A7, S100A7A, S100A8, S100A9, S100B, S100G, S100P, S1PR3, S1PR4, SAA1, SAA2, SAA2-SAA4, SAA4, SAAL1, SACM1L, SACS, SAE1, SAG, SAGE1, SALL1, SALL2, SALL3, SALL4, SAMD10, SAMD4B, SAMD7, SAMD9, SAMD9L, SAMM50, SAMSN1, SANBR, SAP130, SAP18, SAP25, SAP30BP, SAP30L, SAPCD2, SARAF, SARDH, SARS1, SARS2, SART3, SASH3, SAT1, SATB1, SATB2, SATL1, SAV1, SAXO1, SAXO2, SBDS, SBF1, SBF2, SBK1, SBNO1, SBNO2, SBSN, SC5D, SCAF1, SCAF4, SCAI, SCAMP2, SCAMP4, SCAMP5, SCAND1, SCAPER, SCARB2, SCARF1, SCARF2, SCART1, SCCPDH, SCD5, SCEL, SCFD2, SCG3, SCG5, SCGB1A1, SCGB1D4, SCGB2A2, SCGB2B2, SCGB3A1, SCGB3A2, SCIMP, SCIN, SCLT1, SCMH1, SCML1, SCML2, SCML4, SCN10A, SCN11A, SCN1A, SCN1B, SCN2A, SCN2B, SCN3B, SCN4A, SCN4B, SCN5A, SCN7A, SCN8A, SCN9A, SCNN1A, SCNN1B, SCNN1G, SCO2, SCOC, SCP2, SCP2D1, SCRIB, SCRN1, SCRT1, SCRT2, SCUBE1, SCX, SCYL2, SDAD1, SDC1, SDCBP2, SDCCAG8, SDF2L1, SDHA, SDHAF1, SDHAF2, SDHAF3, SDHAF4, SDHB, SDHC, SDIM1, SDK1, SDK2, SDR39U1, SDR42E1, SDR42E2, SDR9C7, SDS, SDSL, SEC11A, SEC11C, SEC13, SEC14L1, SEC14L2, SEC14L3, SEC14L4, SEC14L6, SEC16A, SEC16B, SEC22A, SEC22C, SEC23B, SEC24B, SEC24D, SEC31A, SEC61A1, SEC61A2, SEC61B, SEC61G, SEC62, SEC63, SECISBP2, SECISBP2L, SECTM1, SEH1L, SEL1L3, SELENOI, SELENOK, SELENOM, SELENOO, SELENOP, SELENOS, SELENOV, SELENOW, SELPLG, SEM1, SEMA3A, SEMA3C, SEMA3D, SEMA3E, SEMA4A, SEMA4B, SEMA4C, SEMA4D, SEMA4F, SEMA5A, SEMA6A, SEMA6B, SEMA6D, SEMA7A, SENP2, SENP5, SENP6, SENP7, SENP8, SEPHS1, SEPHS2, SEPTIN1, SEPTIN10, SEPTIN11, SEPTIN14, SEPTIN3, SEPTIN5, SEPTIN6, SEPTIN7, SEPTIN9, SERAC1, SERBP1, SERF1A, SERF1B, SERF2, SERGEF, SERHL2, SERINC4, SERP2, SERPINA10, SERPINA7, SERPINB1, SERPINB6, SERPINB9, SERPINC1, SERPIND1, SERPINE1, SERPINE3, SERPINF1, SERPINF2, SERPINI1, SERPINI2, SERTAD1, SERTAD2, SERTAD3, SERTAD4, SERTM1, SERTM2, SESTD1, SET, SETD1A, SETD1B, SETD2, SETD3, SETD4, SETD5, SETD7, SETDB2, SETDB2-PHF11, SETMAR, SETX, SEZ6, SEZ6L, SEZ6L2, SF1, SF3A1, SF3A3, SF3B1, SF3B3, SF3B6, SFI1, SFN, SFR1, SFRP1, SFRP4, SFSWAP, SFT2D1, SFT2D2, SFT2D3, SFTPA1, SFTPA2, SFTPC, SFTPD, SFXN2, SFXN4, SFXN5, SGCB, SGCD, SGCE, SGCG, SGCZ, SGF29, SGIP1, SGK3, SGMS1, SGO1, SGSH, SGSM1, SGSM2, SH2B1, SH2B2, SH2B3, SH2D1A, SH2D1B, SH2D3C, SH2D4A, SH2D4B, SH2D6, SH2D7, SH3BGR, SH3BGRL, SH3BGRL2, SH3BGRL3, SH3BP2, SH3BP4, SH3BP5L, SH3D19, SH3GL2, SH3GL3, SH3GLB2, SH3KBP1, SH3PXD2A, SH3PXD2B, SH3RF1, SH3RF2, SH3RF3, SH3TC1, SH3TC2, SH3YL1, SHANK2, SHANK3, SHARPIN, SHB, SHC2, SHC3, SHC4, SHCBP1, SHF, SHFL, SHH, SHISA2, SHISA9, SHISAL1, SHKBP1, SHLD1, SHLD2, SHMT1, SHOC1, SHOC2, SHOX, SHOX2, SHPK, SHROOM2, SHROOM3, SHROOM4, SI, SIAE, SIAH3, SIDT1, SIDT2, SIGIRR, SIGLEC1, SIGMAR1, SIK1, SIK3, SIM2, SIMC1, SIN3A, SIN3B, SIPA1L1, SIPA1L2, SIPA1L3, SIRPA, SIRPB1, SIRPB2, SIRPD, SIRPG, SIRT2, SIRT3, SIRT5, SIRT7, SIT1, SIVA1, SIX1, SIX2, SIX3, SIX5, SKA2, SKA3, SKAP2, SKIC8, SKIDA1, SKIL, SKOR1, SKOR2, SKP2, SLA, SLAIN1, SLAIN2, SLAMF1, SLAMF6, SLAMF7, SLAMF8, SLAMF9, SLBP, SLC10A2, SLC10A3, SLC10A4, SLC10A5, SLC10A6, SLC10A7, SLC12A1, SLC12A2, SLC12A6, SLC12A7, SLC12A9, SLC13A1, SLC13A4, SLC15A1, SLC15A2, SLC15A3, SLC15A4, SLC16A1, SLC16A10, SLC16A14, SLC16A2, SLC16A3, SLC16A4, SLC16A5, SLC16A6, SLC16A8, SLC16A9, SLC17A2, SLC17A5, SLC17A6, SLC17A9, SLC18A1, SLC18A3, SLC18B1, SLC19A1, SLC19A3, SLC1A1, SLC1A2, SLC1A3, SLC1A4, SLC1A5, SLC1A7, SLC20A1, SLC20A2, SLC22A1, SLC22A16, SLC22A2, SLC22A23, SLC22A3, SLC22A31, SLC22A4, SLC22A5, SLC23A2, SLC24A1, SLC24A2, SLC24A3, SLC24A4, SLC24A5, SLC25A1, SLC25A10, SLC25A11, SLC25A12, SLC25A13, SLC25A14, SLC25A15, SLC25A18, SLC25A19, SLC25A2, SLC25A21, SLC25A22, SLC25A24, SLC25A25, SLC25A26, SLC25A29, SLC25A3, SLC25A30, SLC25A31, SLC25A32, SLC25A33, SLC25A34, SLC25A37, SLC25A4, SLC25A40, SLC25A43, SLC25A44, SLC25A46, SLC25A47, SLC25A5, SLC25A51, SLC25A53, SLC25A6, SLC26A1, SLC26A11, SLC26A3, SLC26A4, SLC26A5, SLC26A9, SLC27A2, SLC27A3, SLC27A4, SLC28A1, SLC28A2, SLC28A3, SLC29A4, SLC2A1, SLC2A10, SLC2A11, SLC2A13, SLC2A14, SLC2A3, SLC2A4, SLC2A4RG, SLC2A5, SLC2A6, SLC2A7, SLC2A8, SLC2A9, SLC30A1, SLC30A10, SLC30A3, SLC30A4, SLC30A5, SLC30A6, SLC31A1, SLC31A2, SLC33A1, SLC34A1, SLC34A2, SLC34A3, SLC35A1, SLC35A2, SLC35A3, SLC35A4, SLC35A5, SLC35B3, SLC35B4, SLC35D1, SLC35D2, SLC35E4, SLC35F1, SLC35F3, SLC35F5, SLC35F6, SLC35G1, SLC35G4, SLC35G5, SLC37A1, SLC37A2, SLC37A3, SLC37A4, SLC38A10, SLC38A5, SLC38A6, SLC38A8, SLC38A9, SLC39A1, SLC39A10, SLC39A11, SLC39A14, SLC39A2, SLC39A4, SLC39A7, SLC39A8, SLC39A9, SLC3A1, SLC3A2, SLC40A1, SLC41A1, SLC41A2, SLC43A2, SLC44A1, SLC44A5, SLC45A1, SLC45A2, SLC45A3, SLC45A4, SLC46A2, SLC46A3, SLC47A1, SLC47A2, SLC49A3, SLC4A10, SLC4A11, SLC4A2, SLC4A4, SLC4A5, SLC4A9, SLC51A, SLC51B, SLC52A1, SLC52A2, SLC52A3, SLC5A1, SLC5A10, SLC5A11, SLC5A12, SLC5A3, SLC5A4, SLC5A5, SLC5A6, SLC5A7, SLC5A8, SLC66A2, SLC66A3, SLC6A1, SLC6A12, SLC6A13, SLC6A14, SLC6A15, SLC6A17, SLC6A18, SLC6A19, SLC6A20, SLC6A3, SLC6A5, SLC6A8, SLC7A1, SLC7A10, SLC7A11, SLC7A13, SLC7A14, SLC7A2, SLC7A3, SLC7A4, SLC7A5, SLC7A7, SLC7A9, SLC8A2, SLC8B1, SLC9A1, SLC9A2, SLC9A3, SLC9A4, SLC9A5, SLC9A6, SLC9A7, SLC9A8, SLC9A9, SLC9B1, SLC9C1, SLC9C2, SLCO1B1, SLCO1B3, SLCO1B3-SLCO1B7, SLCO2A1, SLCO3A1, SLCO4A1, SLCO5A1, SLFNL1, SLIRP, SLIT1, SLIT3, SLITRK1, SLITRK2, SLITRK3, SLITRK4, SLITRK5, SLITRK6, SLK, SLMAP, SLTM, SLU7, SLURP1, SLX1A, SLX1B, SLX4, SLX4IP, SLX9, SMAD1, SMAD3, SMAD6, SMAD7, SMAD9, SMAP1, SMARCA1, SMARCA2, SMARCA4, SMARCA5, SMARCAD1, SMARCB1, SMARCC1, SMARCD3, SMC1A, SMC1B, SMC2, SMC3, SMC5, SMC6, SMCHD1, SMCO1, SMCO2, SMCO3, SMCR8, SMDT1, SMG5, SMG6, SMG8, SMG9, SMIM10, SMIM10L1, SMIM10L2A, SMIM10L2B, SMIM10L3, SMIM11, SMIM13, SMIM14, SMIM15, SMIM17, SMIM18, SMIM19, SMIM2, SMIM23, SMIM24, SMIM30, SMIM31, SMIM34, SMIM35, SMIM40, SMIM44, SMIM5, SMIM8, SMIM9, SMKR1, SMN1, SMN2, SMNDC1, SMO, SMOC2, SMOX, SMPD1, SMPD2, SMPD4, SMPDL3A, SMPX, SMR3A, SMR3B, SMS, SMTN, SMTNL2, SMU1, SMURF1, SMURF2, SMYD3, SMYD4, SMYD5, SNAI1, SNAI3, SNAP23, SNAP25, SNAP29, SNAP91, SNAPC3, SNAPC4, SNAPC5, SNAPIN, SNCA, SNCB, SNCG, SND1, SNF8, SNIP1, SNPH, SNRK, SNRNP200, SNRNP25, SNRNP27, SNRNP35, SNRNP48, SNRPA, SNRPA1, SNRPB, SNRPB2, SNRPC, SNRPD2, SNRPD3, SNRPE, SNRPG, SNRPN, SNTA1, SNTG1, SNTG2, SNTN, SNUPN, SNURF, SNW1, SNX1, SNX10, SNX12, SNX13, SNX14, SNX16, SNX17, SNX18, SNX19, SNX22, SNX25, SNX29, SNX30, SNX32, SNX33, SNX5, SNX7, SNX8, SNX9, SOAT1, SOBP, SOCS1, SOCS3, SOCS5, SOCS6, SOCS7, SOD1, SOD2, SOHLH1, SOHLH2, SON, SORBS1, SORBS2, SORBS3, SORCS1, SORCS2, SORCS3, SORD, SORL1, SORT1, SOS2, SOST, SOSTDC1, SOWAHB, SOWAHC, SOWAHD, SOX1, SOX10, SOX11, SOX12, SOX13, SOX18, SOX2, SOX21, SOX3, SOX30, SOX4, SOX5, SOX7, SOX8, SOX9, SP4, SP8, SPA17, SPAAR, SPACA1, SPACA4, SPACA5, SPACA5B, SPACA7, SPACA9, SPACDR, SPAG11A, SPAG11B, SPAG16, SPAG4, SPAG7, SPAG8, SPAM1, SPANXA1, SPANXA2, SPANXB1, SPANXC, SPANXD, SPANXN1, SPANXN2, SPANXN3, SPANXN4, SPANXN5, SPARCL1, SPART, SPAST, SPATA13, SPATA16, SPATA18, SPATA19, SPATA2, SPATA21, SPATA22, SPATA2L, SPATA31A1, SPATA31A3, SPATA31A5, SPATA31A6, SPATA31A7, SPATA31C1, SPATA31C2, SPATA31D1, SPATA31D3, SPATA31D4, SPATA31E1, SPATA33, SPATA4, SPATA45, SPATA46, SPATA6L, SPATC1, SPATC1L, SPATS1, SPCS3, SPDEF, SPDL1, SPDYA, SPDYE1, SPDYE10, SPDYE11, SPDYE12, SPDYE13, SPDYE14, SPDYE15, SPDYE16, SPDYE17, SPDYE18, SPDYE2, SPDYE21, SPDYE2B, SPDYE3, SPDYE5, SPDYE6, SPDYE8, SPDYE9, SPECC1, SPECC1L, SPEF1, SPEF2, SPEN, SPESP1, SPG11, SPG21, SPG7, SPHK1, SPHK2, SPIC, SPICE1, SPIDR, SPIN1, SPIN2A, SPIN2B, SPIN3, SPIN4, SPINK1, SPINK13, SPINK14, SPINK4, SPINK5, SPINK6, SPINK7, SPINK8, SPINK9, SPINT1, SPINT2, SPIRE1, SPIRE2, SPMIP7, SPN, SPNS1, SPNS2, SPNS3, SPO11, SPOCK1, SPOCK3, SPON2, SPOPL, SPOUT1, SPP1, SPP2, SPPL2A, SPR, SPRED1, SPRED2, SPRED3, SPRN, SPRTN, SPRY2, SPRY3, SPRY4, SPRYD7, SPSB1, SPSB2, SPSB3, SPTA1, SPTAN1, SPTBN1, SPTBN4, SPTBN5, SPTLC1, SPTY2D1, SQLE, SQOR, SQSTM1, SRA1, SRARP, SRBD1, SRCAP, SRD5A2, SRD5A3, SREBF1, SRFBP1, SRGAP1, SRGAP2, SRGAP2B, SRI, SRM, SRMS, SRP14, SRP19, SRP54, SRP68, SRPK2, SRPK3, SRPRA, SRPX, SRPX2, SRR, SRRD, SRRM2, SRRM3, SRRM5, SRRT, SRSF11, SRSF12, SRSF2, SRSF4, SRXN1, SRY, SS18L1, SS18L2, SSBP1, SSBP2, SSC4D, SSH1, SSH3, SSMEM1, SSNA1, SSR1, SSR2, SSR4, SSRP1, SSTR2, SSTR4, SSTR5, SSUH2, SSX1, SSX2, SSX2B, SSX3, SSX4, SSX4B, SSX5, SSX7, ST14, ST18, ST20-MTHFS, ST3GAL1, ST3GAL2, ST3GAL3, ST3GAL4, ST6GAL1, ST6GAL2, ST6GALNAC1, ST6GALNAC2, ST6GALNAC3, ST6GALNAC4, ST6GALNAC5, ST6GALNAC6, ST7, ST8SIA2, ST8SIA3, ST8SIA4, ST8SIA5, ST8SIA6, STAC2, STAG2, STAG3, STAMBP, STAMBPL1, STAP1, STAR, STARD13, STARD3, STARD3NL, STARD4, STARD5, STARD7, STARD8, STARD9, STAT1, STAT4, STATH, STAU1, STBD1, STC1, STC2, STEAP1, STEAP1B, STEAP2, STEAP4, STEEP1, STIM1, STK10, STK11, STK17A, STK17B, STK24, STK26, STK31, STK32A, STK32B, STK35, STK38L, STK39, STKLD1, STMN2, STMN3, STMND1, STMP1, STN1, STOM, STOML1, STOML2, STOML3, STON1, STON1-GTF2A1L, STON2, STOX2, STPG3, STPG4, STRA6, STRA8, STRAP, STRBP, STRC, STRIP1, STRIP2, STRN3, STRN4, STS, STT3A, STUB1, STX10, STX16, STX17, STX18, STX19, STX1A, STX2, STX5, STX6, STX7, STX8, STXBP1, STXBP3, STXBP5L, STXBP6, STYK1, STYXL1, STYXL2, SUB1, SUCLA2, SUCLG1, SUCLG2, SUCNR1, SUCO, SUFU, SUGCT, SUGP1, SUGT1, SULF1, SULT1A1, SULT1A2, SULT1A3, SULT1A4, SULT1B1, SULT1C2, SULT1C3, SULT1C4, SULT1E1, SULT2A1, SULT2B1, SULT4A1, SUMF1, SUMF2, SUMO1, SUMO2, SUMO3, SUN1, SUN2, SUN3, SUN5, SUPT16H, SUPT20H, SUPT20HL1, SUPT20HL2, SUPT3H, SUPT5H, SURF1, SURF2, SURF4, SURF6, SUSD1, SUSD2, SUSD3, SUV39H1, SUZ12, SV2B, SV2C, SVBP, SVEP1, SVIP, SVOP, SVOPL, SWI5, SYAP1, SYBU, SYCE1, SYCE1L, SYCE2, SYCE3, SYCN, SYCP2, SYCP2L, SYCP3, SYK, SYMPK, SYN1, SYN3, SYNCRIP, SYNDIG1, SYNE1, SYNE4, SYNGAP1, SYNGR2, SYNGR3, SYNGR4, SYNJ1, SYNJ2, SYNM, SYNPO2, SYNPR, SYNRG, SYP, SYPL1, SYPL2, SYT1, SYT11, SYT12, SYT14, SYT15, SYT15B, SYT7, SYTL2, SYTL3, SYTL4, SYTL5, SZRD1, SZT2, TZMP1
